Paper: PMC9190084
Source: Rummagene, which extracts columns of genes from supplementary tables. Genes are given as human symbols even where the study used another organism, and not in the table's order.

Column: 12935_2022_Article_2619.nxml--Gene
Caption: the significant roles of NFATc4 in the progression of varieties of human malignancies (Table **5**)  Downstream genes of NFATc4 in cancerCOX-2TNFαpS2cathepsin DLCN2CXCR4SOX9KROX20P0
Genes (6): CXCR4 EGR2 LCN2 PTGS2 SOX9 TFF1
